Gene lists read by software from the paper's tables and supplementary files (Rummagene). Names were converted to human gene symbols, whatever the organism studied; row order is not kept.

Genes (10): AREG, CCL20, CXCL8, DNER, DUSP4, GALNT15, HSD11B1, IL24, PTGS1, SFRP1
Column: 12891_2022_Article_5958.nxml--Gene
Caption: The pellet harvested on day 7 was identified 6**2**  Top 30 markedly differentially expressed genes between 7 and 14 days after induced chondrogenesisTFPI2RPSAP52SOD2COL26A1TREM1MROH9AKR1C2F13A1TLR2FOXQ1

Genes (9): AKR1C2, COL26A1, F13A1, FOXQ1, MROH9, SOD2, TFPI2, TLR2, TREM1
Column: 12891_2022_Article_5958.nxml--Gene_1

Paper: PMC9664719
